Source: Rummagene, which extracts columns of genes from supplementary tables. Genes are given as human symbols even where the study used another organism, and not in the table's order.

Genes (10): MT-ND5 MT-ND1 MT-ATP8 MT-ND6 MT-ND4 MT-ND2 MT-ND4L MT-ND3 C2 MT-ATP6
Column: v1.xml-Table_3-Gene

Genes (6): MT-ND5 MT-ND4L MT-ND2 MT-CYB MT-ND1 MT-ND4
Column: v1.xml-Table_4-Protein

Paper: PMC3046294
